Source: Rummagene, which extracts columns of genes from supplementary tables. Genes are given as human symbols even where the study used another organism, and not in the table's order.

Genes (160): IRX5, BCL2, DNMT3B, SNAI1, MSI1, NOTCH1, GATA3, SPRY1, SOX3, SOX2, PTCH1, SETDB1, TRIM3, SOX1, AFF4, GAPDH, ID4, SIX1, DLX6, GLI3, HAT1, SIX3, FOXP1, BRD7, CHD2, HEY1, PDLIM4, DACH2, IRX1, CDH1, SETD2, HIPK3, BRD1, HES4, ZNF423, CCND1, SREBF2, EPHB1, GLI1, ZNF618, GATA2, PNOC, KDM1A, SSTR2, ARID3C, SPRY2, MAFA, TFAP2A, HDAC2, FOXP4, SLIT3, CDH6, SLIT1, ID2, OTX2, TCF7L1, IRX3, CDH2, CBX3, SOX13, FEZ1, BRD2, SNAI2, ETS2, MSX1, NSD2, ZNF521, NFKB1, NELL1, PRDM1, CTNNB1, IRX2, ETV4, FZD1, LFNG, SEMA4D, KDM2A, KLF7, TEAD3, EED, ID1, HMGB1, SIX4, RARB, HAS2, BAZ1A, FOXD3, LDB1, CHD7, DAPK3, HIPK1, EYA2, FGFR4, CNOT4, SMARCC1, DNMT1, EPHA4, HESX1, SALL4, AXIN2, SOX8, ATN1, EYA1, HOMER2, CDKN1B, LEF1, CBX1, ETV5, TFAP2C, TLE1, DLX5, HOXA1, FSTL4, SLIT2, ARID3A, DTX4, HDAC1, BCL7A, DACH1, FZD2, FOXI3, PAX2, GLI2, SMYD2, SUV39H1, COL11A1, GBX2, MYB, RASA1, ROBO1, FRZB, SDHA, ZNF385C, NR2F2, NSD3, HELLS, TRIM28, JAG1, TRIM71, PCNA, ROBO2, GRHL2, DLX3, RAI1, FGFR3, BMP4, ZFHX3, ZBTB16, FZD7, CYP26C1, SALL1, CXCL14, SCML2, ZNF384, HPRT1, PLAG1, LMX1B, RXRG, PAX6, EZH2
Column: mmc1.xlsx-A_3h_FGF_Analysis-Genes

Genes (160): OTX2, BMP4, ETV4, FZD7, SIX1, IRX2, ZNF618, DACH1, SDHA, SETDB1, NSD3, BRD7, SNAI2, HDAC2, TLE1, HPRT1, CDH1, SEMA4D, SALL1, CHD2, FOXP1, GRHL2, GLI2, NFKB1, RASA1, TEAD3, HIPK1, SPRY2, FGFR4, TRIM3, DLX5, SCML2, AXIN2, EZH2, LEF1, DNMT3B, SMARCC1, CTNNB1, DTX4, FRZB, ROBO2, FOXD3, HOXA2, CXCL14, DNMT1, LFNG, ZBTB16, SLIT1, GATA2, HESX1, TCF7L1, FSTL4, TRIM71, BAZ1A, MYB, SREBF2, CCND1, PAX6, CYP26C1, HIPK3, KLF7, IRX3, TFAP2C, PTCH1, ARID3C, PLAG1, ID4, IRX5, MSX1, KDM2A, EED, ATN1, NSD2, GBX2, SLIT2, BCL7A, SALL4, JAG1, CBX1, RAI1, SSTR2, SMYD2, TFAP2A, HES4, SNAI1, ZNF385C, LMX1B, BRD2, PDLIM4, ZNF384, FGFR3, EYA1, SETD2, MAFA, FOXI3, SIX4, GLI3, FEZ1, SOX13, HELLS, CNOT4, PRDM1, HAT1, ETS2, EPHB1, SOX3, FZD2, IRX1, SOX8, DLX3, HOMER2, HOXA1, AFF4, EYA2, RXRG, GLI1, DACH2, DAPK3, GATA3, SOX1, PCNA, FZD1, SOX2, DLX6, ID2, RARB, ARID3A, EPHA4, ID1, CHD7, GAPDH, HDAC1, SPRY1, ZNF521, SLIT3, COL11A1, NELL1, LDB1, SUV39H1, KDM1A, ZNF423, ROBO1, CDKN1B, CDH6, SIX3, TRIM28, BRD1, HMGB1, MSI1, ETV5, FOXP4, NR2F2, BCL2, PNOC, HEY1, NOTCH1, HAS2, CDH2, CBX3, ZFHX3
Column: mmc1.xlsx-B_3h_CHX_Analysis-Genes

Genes (29): SPRY1, SPRY2, DLX3, FGFR3, FZD2, GLI1, PAX6, TEAD3, EPHA4, DLX5, SOX13, HESX1, HES4, ID2, ID4, ETV4, RXRG, SNAI1, MYB, ZFHX3, GRHL2, KLF7, FEZ1, NOTCH1, SETD2, FZD1, SLIT1, TFAP2A, FOXD3
Column: mmc1.xlsx-C_3h_CHX_VS_3h-Common_genes_between_3h_and_3h_CHX

Genes (161): PRDM1, DTX4, SPRY2, HDAC2, FRZB, LDB1, HDAC1, COL11A1, ROBO1, FGFR3, RASA1, EZH2, MSX1, PDLIM4, TRIM28, ZNF385C, RXRG, SLIT1, FOXD3, HPRT1, OTX2, FGFR4, DAPK3, ARID3A, EYA2, TEAD3, SLIT3, HAT1, FEZ1, NSD2, LMX1B, ZNF384, MAFA, SIX3, SOX2, BRD1, SCML2, ZBTB16, GAPDH, EED, SOX13, MYB, BMP4, SDHA, GATA3, BAZ1A, FZD7, FOXP1, PAX6, NOTCH1, ID1, DACH1, GLI2, FOXI3, CYP26C1, SUV39H1, SNAI2, CBX3, DACH2, AFF4, CHD2, JAG1, HES4, CDKN1B, TRIM3, SLIT2, HOXA1, SNAI1, SOX1, PLAG1, DLX3, HIPK3, CCND1, CXCL14, FSTL4, NELL1, HMGB1, CDH1, CNOT4, KDM1A, CDH2, BRD2, ETV5, ZNF423, SIX4, TFAP2A, MSI1, CHD7, SALL1, HIPK1, SETDB1, SALL4, GLI1, IRX5, LFNG, ZFHX3, DNMT1, BCL2, BCL7A, HESX1, GATA2, NR2F2, DLX5, ID2, ETS2, FZD2, NSD3, SREBF2, SOX3, TCF7L1, EPHA4, SEMA4D, IRX1, SETD2, ARID3C, FOXP4, PAX2, RAI1, FZD1, PNOC, IRX3, GRHL2, GBX2, KLF7, KDM2A, ZNF521, TLE1, PCNA, TFAP2C, EYA1, ATN1, SPRY1, HOMER2, GLI3, TRIM71, HAS2, RARB, CBX1, BRD7, IRX2, EPHB1, SOX8, SMARCC1, CDH6, SMYD2, LEF1, HOXA2, SIX1, ZNF618, HEY1, SSTR2, HELLS, ETV4, ID4, DLX6, ROBO2, DNMT3B, PTCH1, CTNNB1, AXIN2, NFKB1
Column: mmc1.xlsx-D_6h_FGF_Analysis-Genes

Genes (47): LBX1, VSX2, FOXD2, MSX2, HOXB2, VAX2, HOXA2, GSX2, GBX1, MSX1, FOXL1, FOXP2, LHX9, EVX1, FOXO6, BARX1, HOXB3, SHOX, FOXO4, FOXP1, ISX, FOXG1, GSX1, FOXP3, FOXK2, LHX2, RAX2, POU6F1, NOTO, EMX1, BSX, FOXO3, EMX2, FOXD1, UNCX, LHX6, EN1, PRRX1, PAX4, VAX1, FOXI1, LMX1A, DLX6, PDX1, VSX1, LMX1B, EVX2
Column: mmc3.xlsx-FGF2_M5-Unnamed_3

Genes (48): EMX1, DLX6, MEOX2, LMX1A, BARX1, EN1, RAX2, GSX2, MEOX1, PDX1, VENTX, ISX, EN2, PRRX1, HOXA2, EVX1, EMX2, MSX2, VSX1, ESX1, VAX1, LHX6, HESX1, POU6F1, LHX2, MIXL1, RAX, PAX4, MSX1, PROP1, LMX1B, HOXB3, GSX1, LBX1, HOXB2, GBX2, LHX9, BSX, GBX1, HOXA5, EVX2, ALX3, SHOX, LBX2, VSX2, NOTO, UNCX, VAX2
Column: mmc3.xlsx-FGF2_M17-Unnamed_3

Paper: PMC6902270
